Paper: PMC11579495
Source: Rummagene, which extracts columns of genes from supplementary tables. Genes are given as human symbols even where the study used another organism, and not in the table's order.

Column: 41420_2024_2246_MOESM4_ESM.xlsx-MDESvsANES-Unnamed_5
Genes (145): A2M, ABCA8, ABLIM1, ACP1, ADIRF, AKR1C3, ALDH1B1, ALDH2, AP2M1, APOD, APOL1, APOM, ATP5PD, BCL2L13, BLVRB, CA1, CAPG, CASK, CAVIN2, CD5L, CHRDL1, CLEC11A, CNN3, CPN2, CTSB, DAB2, DCN, DIAPH1, DNAJA1, DPT, ECM2, EFEMP1, EGFR, EPS15L1, ERMAP, F10, F13B, FAM114A1, FARP1, FBXO2, FERMT3, FGB, FGG, FN1, FUBP3, GCLM, GLUL, GP1BB, GPLD1, GSTM5, H1-10, H1-4, HACL2, HBA1, HBG1, HBM, HMCN1, HNRNPH3, HP, HPR, HSPA12A, HTRA1, IGFBP6, ITGA2B, ITGB3, ITGB5, ITIH4, ITM2B, IVD, LAMTOR3, LGALS1, LGALS3, LGALSL, LIMS1, LRG1, LTBP2, MANF, MAOB, MFGE8, MMRN1, MNDA, MPO, MPP1, MXRA7, MXRA8, MYH1, MYH14, MYH7, NCAM1, NPEPL1, NPTN, PA2G4, PARVB, PDCD4, PDLIM1, PDLIM4, PDXK, PF4, PLEK, PLTP, PLXNB2, POR, PPBP, PROC, PTGDS, PTN, PUF60, RAN, RIC8A, RPIA, RPL15, S100B, SCRN2, SEPTIN9, SERPINA10, SERPINB6, SGCB, SGCD, SGCE, SLC2A3, SNAPIN, SNCG, SNX5, SNX9, SOD3, SPAG9, SRSF1, STX12, STX5, TES, TGFBI, THSD4, TJP1, TLN1, TMED2, TMPO, TNXB, TUBB6, TXNDC17, UBE2O, UBXN6, VASP, VIT, VWF, YAP1

Column: 41420_2024_2246_MOESM5_ESM.xlsx-MDVOvsANVO-Unnamed_5
Genes (114): A1BG, ACSL6, AFAP1L2, ALDH1A3, ALDH2, ANP32E, ARMCX2, ASS1, ATP2B2, ATP6V1F, BPGM, C1QB, C8B, C9, CA1, CA12, CAB39, CADPS, CDH11, CIB1, CKMT2, CLGN, CNNM3, COPS2, CPNE2, CRMP1, CTSC, DKK3, DOCK6, DSG2, EEF1A2, ELMO1, EMC2, EVA1C, FKBP9, FTO, GET4, GFER, GLOD4, GLS, GLUL, GNG10, HPRT1, HPX, IFIT1, IFIT3, INA, IRF2BP2, ISG15, KIF21A, LGALS3BP, LGALSL, LYPLAL1, MAP2K1, ME1, MIX23, MLF2, MX1, MXRA8, MYH11, MYL12A, MYO5A, NEFL, NRIP2, NUP43, OAS3, OC90, OGT, ORM1, ORM2, OXR1, PCSK1N, PHPT1, PIP5K1C, PLS1, PMP2, PNN, PPP1R12C, PPP1R7, PRCP, PRTN3, PSAT1, PURA, PYCR3, RALA, RNASET2, RPLP2, RRAGC, RRM2B, RUFY3, SCARA3, SERPINA1, SERPINA3, SIRPA, SLC25A20, SNAP25, SNCG, SNW1, STAT2, STK24, STX1B, TACC2, TAGLN3, TATDN1, THY1, TMT1A, TNC, TTR, TXN, UBR1, VWF, WFS1, WNT11, XPOT

Column: 41420_2024_2246_MOESM6_ESM.xlsx-VOvsES-Unnamed_2
Genes (1145): A1BG, A2M, AARS1, ABAT, ABCA8, ABHD10, ABI3BP, ACAA2, ACAD8, ACAD9, ACADS, ACADSB, ACAN, ACAT1, ACAT2, ACO2, ACOT2, ACP1, ACSF2, ACSL1, ACSL3, ACSS3, ACTN4, ACTR10, ACTR1A, ACTR1B, ACTR3, ADAM10, ADAR, ADD1, ADD2, ADH1B, ADSL, AEBP1, AFG3L2, AFM, AGFG1, AGK, AGL, AGO2, AGRN, AGT, AHNAK, AHSA1, AHSG, AK4, AKAP12, AKR1B1, AKR1C1, AKT1, ALAD, ALDH1A1, ALDH1A2, ALDH1B1, ALDH1L1, ALDOA, ALDOC, AMBP, AMPD2, ANK1, ANK2, ANKFY1, ANO6, ANP32E, ANPEP, ANXA1, ANXA2, ANXA3, ANXA4, ANXA7, AP2A1, AP2A2, AP2B1, AP3D1, APCS, APEH, APEX1, API5, APOA1, APOA2, APOA4, APOB, APOE, APOH, APOL1, APP, APPL2, ARF1, ARFIP1, ARHGAP1, ARHGAP17, ARHGDIA, ARHGDIB, ARL8B, ARMC10, ARPC1A, ARPC4, ARSA, ARVCF, ASAH1, ASMTL, ASPH, ASS1, ATL1, ATL3, ATOX1, ATP1A2, ATP1B1, ATP1B3, ATP2A2, ATP2B1, ATP5F1C, ATP5F1D, ATP5MF, ATP5PB, ATP5PD, ATP6V1A, ATP6V1B2, ATP6V1E1, ATP6V1H, AZGP1, BANF1, BCAS2, BCAT2, BCKDHA, BDH2, BGN, BIN1, BKGD, BLVRB, BPGM, BTF3L4, BUB3, C1R, C2, C3, C4B, C4BPA, C5, C6, C7, C8A, C8B, C9, CA1, CA3, CACYBP, CALD1, CALU, CAMK2D, CANX, CAPG, CAPN1, CAPZA1, CAPZB, CARS1, CASK, CAST, CAT, CAV1, CAVIN1, CAVIN2, CAVIN3, CBR1, CBX1, CBX3, CCAR2, CCDC47, CCDC93, CCT2, CCT3, CCT4, CCT5, CCT6A, CD163, CD59, CD5L, CD74, CDC5L, CDH11, CDK5RAP3, CDS2, CELF1, CERS2, CFB, CFD, CFH, CFHR1, CFI, CFL1, CFL2, CGNL1, CHCHD2, CHCHD3, CHD4, CISD1, CISD2, CKB, CLASP2, CLEC11A, CLEC3B, CLIC1, CLINT1, CLIP1, CLU, CMPK1, CNDP2, CNN2, CNP, CNPY2, COA4, COCH, COL12A1, COL14A1, COL1A1, COL1A2, COL28A1, COL4A1, COL4A2, COL6A1, COL6A2, COL6A3, COMP, COMT, COPA, COPB1, COPB2, COPG1, COPS2, COPS3, COPS5, COPS6, COPS8, COPZ1, CORO1B, COX4I1, COX6A1, COXFA4, CP, CPNE3, CPQ, CPT1A, CPXM1, CPXM2, CRABP1, CRABP2, CRYAB, CRYL1, CRYM, CSNK2A1, CSTB, CTBP1, CTBS, CTNNA1, CTNNA2, CTNNB1, CTNND1, CTSD, CTSZ, CUL4A, CUL5, CYB5R1, CYC1, CYCS, CYFIP1, CYGB, CYP1B1, CYRIB, DAG1, DARS1, DBI, DBT, DCLK1, DCN, DCTN1, DCTN2, DCUN1D1, DDAH1, DDAH2, DDB1, DDI2, DDT, DDX1, DDX39B, DDX3X, DDX6, DECR1, DEFA3, DES, DGLUCY, DHRS7, DHX15, DHX30, DHX9, DKK3, DLAT, DLD, DLG1, DLST, DMD, DNAJA1, DNAJC5, DNASE1L1, DNM1, DNM1L, DNM2, DNPEP, DNPH1, DOCK7, DPP7, DPYD, DPYSL2, DPYSL3, DSP, DST, DSTN, DYNC1H1, DYNC1I1, DYNC1I2, DYNC1LI2, DYNLL2, ECHDC1, ECHS1, ECM1, ECM2, ECPAS, EEF1A1, EEF1G, EFEMP1, EFEMP2, EFTUD2, EGFR, EHD1, EHD2, EIF1, EIF2S3, EIF3B, EIF3I, EIF3L, EIF4A2, EIF4A3, EIF4E, EIF4G1, EIF5A, ELOC, EMD, EMILIN1, EML2, EML3, ENAH, ENDOD1, ENG, ENO2, ENOPH1, ENPP1, EPB41, EPB41L1, EPB41L3, EPB42, EPHX2, EPM2AIP1, EPRS1, EPS15, EPS15L1, ERAP1, ERLIN2, ERMP1, ERO1A, ERP44, ESD, ETFA, ETFDH, EXOC3, EZR, F10, F11R, F12, F13A1, F2, F9, FABP3, FAH, FAHD2B, FAM114A1, FAM120A, FARSA, FARSB, FASN, FBLN1, FBN1, FBP1, FBXO2, FBXO7, FCGRT, FDXR, FECH, FERMT2, FERMT3, FGA, FGB, FGG, FGL2, FH, FHL1, FIS1, FLII, FLNA, FLOT1, FN1, FN3KRP, FREM2, GAA, GART, GATD3, GBF1, GC, GCDH, GCLM, GDI1, GET3, GFAP, GGCT, GLG1, GLS, GLTP, GLUD1, GLUL, GLYR1, GMDS, GMFB, GMPPA, GMPR, GNA13, GNAI2, GNAO1, GNB1, GNB2, GNG12, GOLGA3, GOLGB1, GOLIM4, GON7, GORASP2, GOT1, GOT2, GPD2, GPI, GPX1, GRHPR, GSN, GSR, GSTK1, GSTM2, GSTM3, GSTO1, GSTP1, GYS1, H1-10, H1-4, H3-3A, H4C1, H6PD, HAAO, HACD3, HACL2, HADH, HADHA, HADHB, HAPLN1, HBA1, HBB, HBD, HBG1, HBM, HBQ1, HBZ, HDAC2, HDAC6, HDHD2, HDLBP, HEBP1, HIBADH, HIBCH, HINT2, HK1, HMBS, HMGB1, HMGCL, HMOX2, HNRNPA0, HNRNPA1, HNRNPA2B1, HNRNPA3, HNRNPC, HNRNPD, HNRNPDL, HNRNPF, HNRNPH1, HNRNPH3, HNRNPL, HNRNPM, HNRNPR, HP, HP1BP3, HPR, HPX, HRG, HSD17B10, HSD17B12, HSD17B4, HSDL2, HSP90AA1, HSP90AB1, HSP90B1, HSPA1B, HSPA2, HSPA4, HSPA5, HSPA8, HSPA9, HSPB1, HSPD1, HSPG2, HUWE1, HYOU1, IAH1, IARS1, ICAM1, IDH1, IDH2, IDH3B, IFIT1, IFIT5, IGFALS, ILF3, IMMT, IMPDH2, INF2, IPO7, IQGAP2, ISLR, IST1, ITGA2B, ITGA6, ITGAM, ITGB2, ITGB5, ITIH1, ITIH2, ITIH4, ITPA, ITPR1, IVD, JCAD, JCHAIN, KARS1, KBTBD11, KHDRBS1, KIAA1217, KIF13B, KIF5B, KLC1, KLKB1, KNG1, KPNA4, KPNB1, KRT18, KTN1, LAMA2, LAMA5, LAMB1, LAMP1, LANCL1, LAP3, LARS1, LBP, LCP1, LDHA, LEMD2, LEPR, LHPP, LIMA1, LIMCH1, LLGL1, LMCD1, LMNB1, LMNB2, LONP1, LPCAT2, LPP, LRG1, LRP1, LRPPRC, LRRC1, LRRC47, LRRC59, LSM2, LSM4, LTA4H, LTBP1, LTBP2, LUM, LXN, LYPLAL1, LZTFL1, MACF1, MACROH2A1, MACROH2A2, MAMDC2, MAN2C1, MAOA, MAOB, MAP1A, MAP1B, MAP2K2, MAP4, MAPK1, MARCKS, MAT2B, MATN4, MATR3, MCCC1, MDH1, MDH2, ME1, ME2, MECP2, MESD, MFGE8, MFN2, MGMT, MIF, MME, MMP2, MMRN1, MMS19, MMUT, MNDA, MPI, MPO, MPP1, MPST, MRC2, MT-CO2, MTAP, MTCH2, MTOR, MTX1, MYADM, MYH1, MYH11, MYH14, MYL12A, MYL6, MYL9, MYLK, MYO1C, MYO1D, MYO6, NAMPT, NAP1L4, NAPA, NAPRT, NAXD, NAXE, NBAS, NCKAP1, NCLN, NDRG2, NDUFA11, NDUFA13, NDUFA5, NDUFA9, NDUFAB1, NDUFB9, NDUFS1, NDUFS2, NDUFS3, NDUFS5, NDUFS8, NDUFV1, NEFL, NEFM, NENF, NES, NHLRC2, NIBAN2, NID1, NID2, NIPSNAP1, NIPSNAP2, NIT1, NME1, NME3, NNT, NOMO2, NPEPPS, NPLOC4, NPNT, NPTN, NSF, NSFL1C, NT5C, NT5C2, NT5DC1, NUCLEOLIN, NUDT3, NUDT5, NUMA1, NUP93, OAS3, OAT, OCIAD1, ODR4, OGDH, OLA1, OLFML1, OLFML3, OPA1, OPLAH, OPTN, ORM1, OSBP, OSTF1, OXSR1, P4HA1, P4HB, PABPC1, PACSIN2, PADI2, PAFAH1B1, PAFAH1B3, PAICS, PAK2, PALM, PANK4, PARK7, PARP1, PARVB, PC, PCBP1, PCCA, PCCB, PCMT1, PCNA, PCOLCE, PCYOX1, PDCD4, PDCD6IP, PDHB, PDIA3, PDIA4, PDIA6, PDLIM2, PDLIM7, PDP1, PDS5B, PDXDC1, PDXK, PEA15, PEBP1, PF4, PFDN4, PFDN5, PFKL, PFKM, PFKP, PFN1, PGAM1, PGK1, PGLYRP2, PGM1, PGM2, PGM5, PGRMC1, PGRMC2, PHB1, PHGDH, PHPT1, PHYHD1, PITPNA, PITPNB, PKM, PKP2, PLEKHO2, PLG, PLOD1, PLPP3, PLXDC2, PLXNB2, PMPCA, PNP, PNPO, POLR2B, PON1, PON2, PPA1, PPA2, PPBP, PPFIBP1, PPIB, PPIL3, PPM1F, PPP1CC, PPP2R1A, PPP2R2A, PPP5C, PPT1, PRDX1, PRDX2, PRDX3, PRDX4, PRELP, PREP, PRKAA1, PRKAG2, PRKAR2A, PRKAR2B, PRKCA, PRKCD, PRKCSH, PRKDC, PRKG1, PRKRA, PROS1, PRPF19, PRPF8, PRPSAP2, PRTN3, PRX, PRXL2B, PSAT1, PSIP1, PSMA1, PSMA2, PSMA3, PSMA5, PSMB4, PSMB8, PSMC1, PSMC4, PSMC5, PSMD1, PSMD13, PSMD14, PSMD2, PSMD3, PSMD4, PSMD5, PSMD6, PSMD7, PSME1, PSME2, PTBP1, PTGDS, PTGES2, PTGES3, PTGR1, PTGR2, PTN, PTPN11, PTPRC, PTPRF, PUF60, PYCARD, PYGB, PYGL, QDPR, QSOX1, RAB10, RAB1B, RAB21, RAB2A, RAB35, RAB5B, RAB7A, RABGAP1, RAC1, RAD50, RAN, RANBP1, RAP1A, RAP1B, RAP1GDS1, RASA1, RBBP4, RBBP7, RBBP9, RBM4, RBP1, RCN1, RCN2, RDH11, RFTN2, RHOA, RHOG, RNH1, RNPEP, RPA1, RPE, RPL10A, RPL11, RPL23, RPL3, RPL38, RPL5, RPL6, RPL8, RPN1, RPS11, RPS15, RPS15A, RPS17, RPS19, RPS2, RPS3A, RPS4X, RPS6KA1, RPS6KA3, RPS9, RRAS2, RRBP1, RTN1, RTN4, RTRAF, RUSF1, RUVBL2, S100A1, S100A13, S100A4, S100A6, S100A9, SAMM50, SAR1A, SARNP, SBSPON, SCAMP1, SCCPDH, SCFD1, SCP2, SCRN1, SCRN2, SDF4, SDHA, SDHB, SDHC, SEC22B, SEC23A, SEC31A, SEC61A1, SELENOM, SEPTIN5, SEPTIN6, SEPTIN7, SEPTIN9, SERBP1, SERPINA1, SERPINA3, SERPINA4, SERPINA6, SERPINB1, SERPINB6, SERPINC1, SERPIND1, SERPINF1, SERPINF2, SERPING1, SF3B1, SF3B2, SF3B5, SFPQ, SH3BGRL, SH3BGRL2, SH3BGRL3, SH3GLB1, SHMT1, SIAE, SIN3A, SIRPA, SKIC8, SKP1, SLC12A2, SLC25A11, SLC25A12, SLC25A13, SLC25A3, SLC25A4, SLC2A1, SLC3A2, SLC44A2, SLC4A1, SLIRP, SLMAP, SMARCC2, SMS, SNCA, SND1, SNRNP200, SNRPD1, SNRPN, SNX17, SNX6, SOD1, SOD2, SOD3, SORBS2, SORD, SORL1, SORT1, SPARC, SPARCL1, SPR, SPTA1, SPTB, SRI, SRP14, SRPRB, SRSF1, ST13, STAB1, STAT1, STIM1, STOM, STOML2, STRAP, STRN, STRN3, STT3B, STXBP1, SUCLA2, SUCLG1, SUMF2, SUN1, SURF4, SWAP70, SYNCRIP, SYNE2, SYNM, SYPL1, TACO1, TAGLN, TAGLN2, TARS1, TBC1D17, TBK1, TBL2, TCN1, TCP1, TECR, TECTA, TES, TF, TGFBI, TIMM50, TIMM9, TINAGL1, TJP1, TKT, TLN1, TLN2, TM9SF3, TMED10, TMED7, TMEM14C, TMEM43, TMOD1, TMPO, TMSB4X, TMT1A, TNC, TNPO1, TNS2, TNXB, TOMM70, TPD52L2, TPI1, TPP1, TPP2, TPT1, TRADD, TRAP1, TRIM2, TRIM25, TRIP6, TSN, TTR, TUBB4A, TUBB6, TUBGCP3, TUFM, TWF1, TWF2, TXN, TXNDC5, TXNRD1, TYMP, UACA, UBA2, UBA6, UBA7, UBE2I, UBE2V1, UBE4A, UBR4, UCHL1, UGDH, UGGT1, UGP2, UPF1, UQCRB, UQCRC1, UQCRC2, UQCRFS1, USO1, USP39, USP47, UTRN, VAC14, VAMP3, VAPA, VAPB, VARS1, VAT1, VCAN, VCL, VDAC2, VIM, VPS13C, VPS28, VPS35L, VPS4A, VPS50, VTN, VWA1, VWA5A, VWF, WARS1, WDR11, XPO1, YWHAB, YWHAE, YWHAG, ZC3HAV1, ZNF512, ZYX
